Paper: PMC13742061
Gene lists read by software from the paper's tables and supplementary files (Rummagene). Names were converted to human gene symbols, whatever the organism studied; row order is not kept.

Column: v1.xml-Table_2-Target
Genes (10): AKT2 CDKN2D CTF1 CTSH FADD LDLR MAP2K6 MYH9 SKAP2 SPON1
